Paper: PMC9869179 (part 5 of 7)
Gene lists read by software from the paper's tables and supplementary files (Rummagene). Names were converted to human gene symbols, whatever the organism studied; row order is not kept.

Column: mmc2.xlsx-TCGA-PRAD-Unnamed_1
Genes (1665): COX6B1, NR1H2, ETFB, FOXI3, NUDT18, LRSAM1, BABAM1, ATP6V1F, TRAPPC2L, PLOD1, NHERF1, TAF8, ZNF235, ERI3, LMF2, CDC20, TMEM102, GORAB, PSME2, NDUFAF4, N4BP2, DOCK1, NBPF3, PPIF, SF3A3, TPI1, TMEM147, HMGB3, ATP5PF, SAC3D1, SPAG4, ERCC2, ILKAP, KRT75, SNRPA1, C17orf113, ZNF491, MRPL24, ZNF264, NDUFB3, MRPL21, BAG1, SLC25A11, SLC25A26, ECHS1, EPOP, KCNE2, ECE2, PSMB2, MND1, MMAB, P4HA1, UBE2S, PLK1, SH3GL1, TEAD4, DDX54, KHK, CD151, HAMP, FANCI, CLIC1, MNAT1, RPL26L1, SIL1, TXNDC17, UBR2, XRCC6, ZNF708, FGF18, EGLN2, PPIE, INHBE, FAM32A, DNTTIP1, THAP3, PSMC4, CCNA2, RTRAF, WDR76, GNB1L, ZNF610, CZIB, UGP2, UTRN, STC2, FBXO7, NSFL1C, GAPDH, SRI, STOML1, BBLN, ZNF558, ZNF333, MRPL12, TBCA, LRRC73, ADGRB2, PRCC, STUB1, COX8A, SAMD1, HOXA1, BRCA1, TTYH1, ZNF594, CTXN1, OAZ1, PLEKHH1, FBL, MRPS18C, FAN1, AP1M2, ELOVL1, ZFYVE19, MRTFB, RUSF1, CD63, TUBA1B, PSMB4, H2AX, GEMIN7, PPFIA4, CHCHD6, EIPR1, ZNF391, ENDOG, TRIM16, C16orf95, PGC, CDK5RAP1, POC1A, ZNF37A, UBL4A, ATPAF2, DUSP23, SPAG5, ZDHHC17, SSBP4, KRT19, PSMA2, LSR, CLSPN, PHYH, MRPL34, NEK2, MLLT10, PNPLA6, CSE1L, FAM153A, NDUFB5, TYMS, CCAR2, ATP5PD, DBP, RABL6, EIF2B2, TSHZ1, CDKN1A, COLGALT1, NDUFB1, KIF9, CINP, ESS2, TUBGCP2, PLEKHJ1, ISY1, YBX1, FKBP4, TMSB10, DLGAP3, FTH1, ZNF302, LGALS1, CTSA, ATOX1, DDIT4, NDUFS2, DHRS4L2, PSMB3, TIMM17A, C19orf53, ZNF140, LRRC42, SYS1, RNASEH2C, CHCHD4, SOX11, SUV39H1, CHEK2, HMOX1, CCNB1, GPR153, UQCR11, CENPA, PTGR3, CARD19, TUSC2, OLIG1, ATG101, CENPI, NUDC, PBK, YWHAB, ATP5PO, SLC25A21, RANGAP1, INF2, ZNF407, KIF2C, FAM120B, MTMR14, DYNLT2B, RAN, ZNF608, CCNB2, ANKRD39, GADD45GIP1, MSRB2, MRPS15, ZNF45, PLAAT2, PSMD2, BBS10, COPS9, NUTF2, UBXN1, C8orf48, KCNV1, LSM2, TAOK3, BLOC1S1, TMEM107, E2F2, DNAJC8, SNTA1, RNF44, NDUFC2, TSEN34, DCTN2, LIG1, RTF2, SCAP, SNRPD2, SLC35H1, STRAP, RPA3, ZNF397, OIP5, TMEM115, HDGFL2, MCM10, MCAT, ARPC2, ERCC6L, TZMP1, ZNF155, PCBP4, OR52M1, DIAPH3, UBALD2, WDR19, NABP2, NEDD8, MYBL2, SLC61A1, PLAAT4, PDRG1, ATP5F1E, MRGBP, LSM3, ABHD8, HADH, CCDC14, CDC45, SPATA13, ACAA1, RELCH, HDGF, NSUN7, TRIM52, VEGFB, ARL3, RBX1, PUF60, CKS2, SLC29A2, GLRX3, PRADC1, KLHDC4, PDHA1, ATP5F1B, RASSF1, FPGS, FAM13C, DLGAP5, CDC42EP1, SEC13, EMP3, NLRX1, ROMO1, ERAL1, TMEM183A, GDE1, CIT, CRIP2, EMG1, KRABD2, LSM4, PPIA, COX17, HRAS, ADAP1, SNX11, SNX12, SELENOM, PCMTD2, TMEM256, KIF20A, GPR137, PLOD2, IRF6, RSPH3, SF3B6, ACAD9, SNRNP25, CHLSN, UBE2L3, EIF2B3, HK2, HPRT1, THAP11, EFNA3, NDUFS4, RAB5IF, HSPA4, UBE2F, PDZD4, FEN1, NUDT1, KIF4A, COP1, UBA52, ATP5MC1, SF3B5, YTHDC1, ZNF493, TCEA2, ACOT7, ZNF780B, POGZ, UBL5, ANKRD13D, CTSD, FSTL3, SUCLG1, PGP, NNMT, PARP8, CDC25C, CKAP4, BICRAL, ESCO2, PSMD14, ZC3H11A, DCPS, CYB561D2, ANXA2, PIR, RTN3, ATP5F1C, TPRG1L, DBN1, SDHAF1, SELENOH, NT5C2, ZNRD2, TECR, RRP9, RPUSD3, MBD3, NARF, EIF2S1, ENSA, JAGN1, SELENOW, SLTM, RBM12B, PRPF6, DRG1, RTN4IP1, CEP290, SNAP23, VMO1, MON1A, VWA2, MMP24OS, MT1X, RAD51AP1, UBAC2, DEPP1, IDH3B, TPD52L2, PFKP, APLP1, MRPS7, HINT2, TMX3, ZNF354C, DTL, ATXN7L3B, AKR7A2, ZNF181, NAXE, ZNF546, MRPS18B, IMPG1, PRR11, PSMC5, ISCA2, PBDC1, ZFP3, BLM, SLC25A39, MELK, CDKN2B, ZSCAN12, RNPEP, ZMAT1, HMGA1, SLC66A2, PPP4C, DLST, RFXANK, ENO1, RHOA, HTRA1, PAXBP1, ATG7, MRPL52, NT5DC2, SOD1, PSME1, NDUFB8, CALM3, SPP1, UBC, UQCRH, ARPC5L, BCAR1, POMP, ORC1, GPI, CENPC, CDCA4, SNRPB2, CARS1, CCDC167, P4HA2, MAP1S, ZNF214, PNISR, MAPRE1, TK1, SNRPC, SFN, IFT25, PET117, ABCA7, BTAF1, APEH, ZNF345, ATP5F1D, GUK1, SMIM14, CFL1, CENPK, ATP5MK, SARS1, LRRC47, LPCAT1, FAM89B, ZNF383, NUDT14, TRAPPC3, AAMDC, MICOS10, CDKN3, HEATR6, CDC26, HEBP1, LSM10, TEDC2, USP33, NDUFS6, ECT2, TRMT61A, SAE1, DDIT3, CHCHD2, NDUFS3, URM1, CFDP1, ZNF280D, MRPS16, EHD1, ZBTB37, FBXO44, CKLF, SLIRP, NAP1L4, CCM2, SMARCAD1, NOSIP, UROD, ZNF566, PPWD1, OPTN, TAGLN2, NSDHL, SCYL1, CENPM, CAMTA1, EMC8, KIF15, SLC6A8, TSSC4, EXO1, CCT4, PTGES2, JOSD2, UBXN6, SAMM50, SPC24, TEDC1, KCTD11, NR2F6, FDPS, THAP9, WDR62, TAX1BP3, SQLE, ADH1C, NUPR1, HCN2, FIBP, NFKBIE, RRP36, SUB1, FANCD2, BLVRA, PSRC1, UNC119, ILRUN, ANO10, CSNK2B, GSS, ZBTB1, TRPC4AP, RPF2, DMAC2, BANF1, NOP10, IMMT, DYNLRB1, MCM6, YWHAH, MVP, ZCCHC9, CD99, ZNF528, SGTA, AURKB, COMMD4, TSPAN5, EIF3F, RPS19BP1, ERICH2, SARM1, GDPD5, SMPD1, SUPT20H, CAPN1, PKM, TWF2, RCN3, NENF, CHMP4B, RMI2, YIF1A, IDH3G, NCEH1, SESN2, B4GALT2, ATP5MJ, TANGO2, ATG3, BCR, PDAP1, CEP162, SHISA5, POLR2E, GTF3C5, FANCL, FANCA, SART1, SECISBP2L, ZSCAN23, CDC6, KISS1R, SPC25, BRIP1, TMEM54, SENP7, ZNF782, BHLHE40, FLII, ATAD3A, MYL6, NACC1, ZNF548, RRP1, SERTAD3, CYSTM1, EXOSC7, TEP1, R3HCC1, ADGRL1, PSMD9, NCKIPSD, TMEM160, DPCD, PEDS1, EGLN3, NMB, SERPINE2, EIF6, ARID3B, EXOSC4, MCRIP2, SLC2A8, TCF25, LAMTOR4, FAM20C, GNL1, CDK16, PSMG1, ZNF549, JPT1, SSNA1, AK2, BCKDK, PTTG1, PHC1, NAGK, ARL2, JUND, MAN1B1, TTC17, HPCAL1, ABCF3, MRTO4, CMC1, SLC30A2, ANGEL2, TUFM, MOB2, CHMP7, PHF2, IMPACT, RNF126, TBC1D10B, PPM1N, TMEM141, TUBA1A, ZC3H7A, MLF2, MRPS34, ADPRS, SPIN3, COX6C, DDIAS, CHMP6, RACGAP1, HACL2, POP5, AIRIM, METTL5, DYRK1A, LIN7B, MAP1LC3B, HMMR, TMCC3, PCIF1, COX7A2, SHMT1, MSRA, KLHL9, SMAD4, ITPK1, HEATR5B, PIGQ, RTN4R, NDUFA6, POLE4, ZNF441, PSMA3, PSMB6, ARPC4, VAMP8, COG4, RPS10-NUDT3, FIS1, CIB3, MRPL27, NDUFB7, CDC34, SAP30BP, TXN, PUSL1, ZBTB14, NPAS1, ZPR1, COMMD9, COQ9, EIF3K, PQBP1, CCDC186, POP4, COX4I1, CERS5, HMCES, CDK1, INCA1, BNIP1, PGM1, OGT, VDAC2, ESPL1, SERF2, TSPOAP1, PMVK, C1orf122, PEF1, RNF181, GARS1, POMGNT2, C11orf24, ORC6, EBNA1BP2, WDR54, EVC, PIGT, MICOS13, ZNRF1, SHCBP1, CDCA5, PFN1, PPP2R5B, PLA2G15, EIF3B, NEIL3, PRR19, SLX9, PGBD2, GPATCH3, METRN, DPM2, MAPK3, MRPL55, RPSA, PGLS, CARHSP1, PSMB10, EIF2S2, BCLAF3, ZMAT2, WDR1, TBL3, ING2, ATF6B, MBOAT7, APEX2, BORCS6, PDCL3, DRAP1, TMEM187, FAM50A, CSPG5, MPDU1, RRM1, TIMM29, UBB, ZNF337, FRMD4A, TRMT10B, PPP3R1, SNRPD1, HPF1, TSPAN17, TALDO1, CHAF1B, ZNF24, SOCS6, IKZF5, CETN2, PAF1, TSFM, TMEM208, ATM, PSD4, ZNF428, BRMS1, DAPK3, ZSWIM5, FNBP4, ZNF175, POLR2I, NBPF8, CCDC12, ANKAR, DDX49, TSR2, CPSF3, NAA80, CSTF2T, ATIC, KLHDC1, ZNF236, FLOT1, MRPL2, REN, KIF18B, HCFC1R1, ANLN, PRMT2IP, DYNLT1, TRIM28, MCTS1, AGPAT2, MVB12A, BOLA2B, NRGN, CDCA2, SLC35E2B, RNF223, E2F1, PPP1R7, LMNB2, MLST8, GRN, OSBPL9, DNAJB2, PBX2, SLC16A3, ADISSP, NAA10, LRR1, CHMP1A, LAGE3, MAD2L1, PRMT9, SLC20A1, SH3GL2, RAB27B, HK1, SLC39A3, DDX17, PRC1, ZNF41, SCNM1, MRPL46, PUS10, RHOC, GPX4, RAB32, PDLIM2, FBH1, PCNA, LAMTOR1, TIMM17B, COX7B, ADH7, ACD, S100P, VPS18, DDA1, FAM174C, CTU2, HROB, LIG4, ZNF311, ARMCX5-GPRASP2, ZNF471, NCAPH, SDHB, PES1, GAMT, AACS, PRRG2, TSR3, CTHRC1, NCAPG, MCM5, GLRX5, CCDC51, PHF12, EPHX4, EOLA2, CEP55, POLD2, ZNF451, ZSWIM7, ATP6V0E1, CHCHD5, LCMT1, PSMA7, CRLF1, ATOSA, OAZ2, GPKOW, MIF, EFTUD2, CENPU, IFT43, RPL36AL, ERBIN, NDUFA11, ZKSCAN8, CCDC107, AP2S1, METRNL, TMEM184B, SDC4, WDR18, AHSA1, NPC2, NUF2, KIFC1, ALDOA, ECH1, FAM131B, CD81, MRFAP1, EIF5B, TATDN2, TICRR, ADCK2, NHLRC2, POLQ, TRMT13, MPND, ARPC1B, STIMATE, POLA2, C9orf72, SGO1, RPA2, BUD23, RAB1B, HSD17B10, SSBP1, NDUFB10, MFSD8, PRDX5, AP2M1, ANKRA2, VRK1, TTC14, NRBP1, BFSP1, KPNA2, PITPNM1, INAFM1, TFRC, REEP4, FRMPD3, SMIM12, MTCH1, HJURP, TMUB1, GAS2L3, FAM162A, RANBP1, CUEDC2, CHMP2A, CCNJ, SAP30, SEPSECS, FUBP1, TRAPPC6A, KRT80, BIRC5, MRPS25, KASH5, POLR2L, UGT2B10, ZBTB39, COPS3, ZBED3, TXN2, MRPL54, HSPBP1, MKI67, ABHD16A, UBE2C, ALDOC, IER5L, NDUFA10, S100A13, PARD6A, COMMD7, TMEM203, DHX30, RHOG, PDHB, BCAP31, LLPH, RNF208, SNF8, AVEN, COXFA4L2, EIF5A, BRDT, ENO2, ARPC1A, SWT1, H2AL3, NDUFV1, SNU13, GRK3, SIRT2, MRPL47, GPX1, GALK1, COPRS, RFC4, MBTD1, ATP5MC3, MYL12B, CREG2, DHRS9, NCAPH2, ATP5MG, NXT1, EGFL7, TOMM34, AUNIP, FKBP8, COA8, PCMT1, ZWINT, NDUFA2, NELFE, DCUN1D5, BUB1, ZNF571, ASB6, MRPL14, PIBF1, ADK, HADHA, NDUFAB1, PIGU, KLF16, MCM3, PSCA, NINJ1, FRMD4B, ZCCHC8, CTNNBL1, MELTF, ZNF33A, QNG1, LONP1, PI4K2A, CEPT1, TMEM62, NANOS3, USP16, AMZ2, NPRL2, CEACAM5, COX14, ANP32B, FRG1, FAM219B, CCNE1, LHPP, AATF, FDXR, COX7C, POLR1E, ARHGAP11A, MECR, EMC3, IFI27L2, DNPEP, EPB41, HSPD1, EXOC3, CAPNS1, WASF3, KNL1, STEAP2, NICOL1, ALKBH7, RIC3, CDC123, ZNF354B, EIF1AY, NBL1, ZNF510, ABCB9, PRR13, ZNHIT1, TIMM10, MTFR2, MRPL4, DDX41, UBTD1, UXT, ADAM15, B3GAT3, AURKAIP1, ARF5, VAC14, SLC10A3, CRHR1, STARD7, ACSS2, ARFRP1, COASY, NFKBIB, PPA1, WBP2, AP5B1, ZNF627, PABIR1, DNAJC7, FAAP20, BCL7B, COPS8, BEX3, MRPL11, CCNT2, DNAJC24, PELI3, TOMM40L, CCT7, NOC4L, NDC80, ABCA5, PPP2R1A, TOMM40, SLC25A1, MCTP2, STK32C, AKR1C2, BRK1, ALDH16A1, STX8, PHLDA2, PSMD6, ZNF638, SAP30L, RARS1, CSTPP1, MAML3, NKAIN4, PALM, WDHD1, TSPAN15, NDUFA1, POFUT4, UBL7, GINS1, LRRC20, SQOR, REX1BD, DTD1, MRPL58, SENP3, PHPT1, GFER, PSMD13, ELF2, HIRIP3, ZFAND4, PDK1, KIF14, PACS2, PGK1, KDM5D, ARPIN, KLC1, MALSU1, PRDX1, KRT8, RNF8, AMFR, SLC25A4, NDUFS8, PRMT1, ZXDA, ACTB, ANGPTL4, ZNF14, PFDN4, NDUFA8, C12orf43, MXD3, EIF2B5, TOM1L1, MZT2B, COX5B, TROAP, VPS4A, VDAC3, MVK, HSP90AA1, NDUFB11, FZR1, APRT, RNASEH2A, TUBA1C, CDT1, GSAP, TIMM13, TNIP1, BUB1B, GARRE1, NBPF9, RNF25, PSMB5, YTHDC2, PSMA1, EIF4A3, NDUFA9, ZDHHC24, SKP1, SHANK2, R3HDM4, PIH1D1, RBM42, DHPS, APOBEC3B, REXO4, HAUS8, WDR46, TACC3, SPATA2L, GRPEL1, CHID1, PTPA, DYNC2I2, CLPP, BTBD6, RTL8C, STIP1, RRAS, CKB, JUP, PPP1R37, CDC25A, INSIG1, UQCRQ, MOB1B, PGD, POLDIP2, ROM1, GINS2, TIA1, RALY, DGCR6L, SLC25A10, PERP, TPX2, BNIP3L, MIF4GD, PLOD3, CRAT, GARIN5A, PSMD1, CAMK2N2, BCL7C, SIVA1, RTCB, CCDC68, SLC25A3, TAB3, MSANTD3, MAP1LC3B2, CCDC124, SDHA, ZNF169, FASTKD4, EMD, TBC1D22A, CYB5D1, OTUB1, IFITM10, HOXA6, TACO1, KCTD18, S100A6, ELP6, TMEM121, RUVBL2, PMPCA, PIF1, TMEM86B, CDCA3, POLI, PSMD4, BTRC, MPG, SMURF2, RRM2, TRAPPC8, C11orf68, TOMM22, ACTG1, MVD, PRPF39, SLC25A38, COTL1, CD2BP2, ZNF518A, MARCHF2, RAE1, TIMM50, NAA38, MAP4, GET3, TRIR, FOXM1, RNF187, SHPK, YKT6, HDAC11, WDR83OS, VKORC1, ATP6V1E1, DTYMK, ATP6V1D, C12orf57, PSME3IP1, TUBB, BAD, TBCB, ZFC3H1, SURF1, TRAIP, PSMB1, PHF3, PFKL, NDUFAF8, ASF1B, GIPC1, FTL, DPP3, CDKN2A, PRPF31, ZNF396, MRPL20, SRRM2, MRPS12, LIPF, TIMM8B, MYSM1, PGAM1, PLAAT3, EPC1, OR4A5, SLC25A5, DCTPP1, PFDN5, ZPLD1, NUSAP1, CLTB, B3GNT4, MRPS6, ACTR1A, CIAPIN1, UQCRC1, FDX2, BUD31, CIAO2B, NDUFB2, EMC9, SEC61G, RAD54L, RAC1, ANKRD30BL, TRNAU1AP, CNTN3, ZNF622, AIP, TTC1, MDH1, COX5A, INTU, DHCR7, SNRPE, PHLDA3, TTC31, SF3B2, NBDY, ZNF182, ETHE1, LAS1L, NUDCD3, DDX23, STAP2, KARS1, OCIAD2, PSMA5, NDUFA13, UROS, ZFP14, PKP3, RNH1, ZKSCAN7, UQCRFS1, THOC7, RDM1, PCLAF, DGCR6, RRAGC, DYNLL1, CKAP2L, CDCA8, BNIP3, AP1M1, E2F8, DCTN3, SNRPD3, PRELID1, FAM234A, PPP1CA, ALYREF, CENPB, SDSL, ZSCAN32, ETFA, FKBPL, MAPKAPK2, DUS2, ZNF695, TIMM22, SZT2, SCD, PKMYT1, G6PD, SHKBP1, DUSP8, UNC45A, SLC11A1, RABAC1, FDFT1, NDUFS7, GYS1, SIPA1L3, ELOB, ZNF347, RNF121, C1orf50, PHB1, KLHDC3, TMX2, UBE2T, UBE2M, HAGH, CCNQ, MTRF1, CENPF, RBMX2, HSD11B1L, ARLN, PRDX2, ABCF1, HSPE1, FH, HAGHL, SKA1, ATP6V0D1, ZYX, ACOT8, CUTA, NTMT1, DBNL, VDAC1, SNAPC1, ARPC5, NRM, RFC2, NAT14, TOPORS, CTSZ, MAP2K2, PARPBP, SPAG7, CENPW, ZNF527, MCM4, FAM76B, MRPS11, TOGARAM1, ECI2, USF1, SMARCC2, USP5, CCDC85B, GTSE1, RWDD1, ZNF234, MAP2K3, ADRM1, RAB4B, ALAS1, IDH2, ARHGAP6, ZNF776, KXD1, TOP2A, STMN1, ERGIC3, SRSF11, SCT, ZSCAN30, TUT4, PNP, NCBP2AS2, EME1, PSMD8, SLC2A6, ESYT1, TBC1D7, TIGD3, CCDC137, MRPL51, COMT, ADM, EIF4E2, POLR3K, H2AZ1, ST6GALNAC6, PIGN, ATP8A1, ANAPC11, MRPL37, GRK6, WDR11, COMMD1, ZNF367, CAPZB, NDUFB9, CISD1, AP2A2, PCYT2, BCAS4, LRIG2, ATP5ME, LDHA, CHCHD10, SNRPB, MTLN, COX6A1, WDR25, PFKFB4, DAND5, COPS6, EIF1, PARL, PEX16, CISD3, AURKA, PIMREG, TCF19, SLC2A1, ARHGEF39, UBE2Z, C14orf119, FBXW5, LSS, DYNC2H1, CDKN2D, CDK5, KIF13A, TGFBR3L, SHMT2, CTSV, SASH1, LAMTOR2, CC2D1A, HIGD2A, KIF23, TKT, MRPL28, HMOX2, PWP1, MSRB1, MED17, TMSB4X, COMTD1, CKS1B, SNX17, STOML2, MED27, PHKG2, RNPC3, ZNF112, NMU, TSEN54, MCRIP1, ZFAND2B, SDHAF2, UBE2D2, MDH2, TIRAP, RAD51, MRPL48, UBAC1, PAFAH1B3, SLC23A2, SKA3, ARPC3, FNDC10, PPM1G, NDUFS5, MEA1, ALKBH8, SSU72, HILPDA, HIKESHI, KIAA2013, CYC1, RABEPK, POLD1, HHIPL2, SREBF1, UQCR10, AKIP1, CD59, JMJD6, TUBA4A, SCARB1, COPE, ISOC2, MAD2L2, PSMC3, ZNF674, PLCB3, DIP2A, ZKSCAN3, RTP4, STX4, HDHD2, TUBE1, MRPL23, THAP8, HIF1A, BLVRB, VWA1

Column: mmc2.xlsx-TCGA-READ-Unnamed_1
Genes (47): ERRFI1, PGAM1, MROH9, PKM, WDR54, MCHR1, NDRG1, SLAMF9, POFUT4, ARMH4, PLOD2, LAMC2, OAZ2, KCTD11, CA9, ADM, ENO2, ANKRD37, ODAD3, LDHA, C5orf46, PFKP, ALDOA, EGLN3, SLC2A5, ERMN, SLC6A8, SLC11A1, SLC22A16, CFAP96, PRSS27, SEMA4B, ENO1, ALDOC, PFKFB3, SLC2A1, DDIT4, P4HB, GBE1, ANGPTL4, ARLN, SLC16A3, P4HA2, TNIP1, P4HA1, BNIP3L, PLOD1

Column: mmc2.xlsx-TCGA-SARC-Unnamed_1
Genes (316): PSMD6, LDHA, SMIM3, EPC1, ZC3H4, PVR, LYSET, ALDOC, MIMS1, SPAG4, COXFA4L3, IER3, STC1, ITGAE, PPP1R14B, SPCS1, ADM, RHOA, SPANXB1, NDRG1, MTFP1, ATP6V1E1, TSPY1, CD151, PNP, CFAP96, SEC13, SLC20A1, PDIA3, FADS1, PTTG1IP, MAGED4, AK2, OXSR1, LIMD1, TMEM14B, P2RX6, MT1E, TIMM9, DOP1A, LMAN1, ALDOA, MT2A, ADPRS, TSPY9, PLAUR, CCDC121, NT5DC2, TSPY10, NEK6, ZNF395, TSPY4, PLOD1, KCNN4, CHIC2, CSAG1, CCDC86, RTCA, GANAB, TSPY3, GDNF, MNMIP1, PLIN3, EGLN3, TGFB1, TNFRSF10D, UBE2M, ERO1A, EAF1, RTRAF, MRPL33, TPI1, IFRD2, MPI, PLPP4, SLC16A1, SSR3, WNT7B, DUSP16, CALU, EXOSC7, TCAF2, QPCTL, KTN1, SELENOT, TMEM165, SLC11A1, ERCC2, NIBAN2, HILPDA, ANKRD37, STEAP3, ACTB, PPP2R5E, INSIG2, PYGL, HSP90AA1, NCKIPSD, JMJD6, ZP1, C2orf42, MSMO1, AHSA1, PORCN, FAM162A, EIF2S1, PPIB, LRRFIP2, GPI, GAGE13, AK4, SLC2A1, CTAG2, SAP30, TMX1, NPC1, EHMT1, SLC6A8, HK1, PLOD2, KIAA2013, MVB12B, BCAR3, GNL3, RABGGTB, PSMD7, EIF2B2, F2RL1, PPP1R3G, PSMC1, ZFP3, PGAM1, RPF1, TNFRSF12A, HPRT1, SNAPC1, AVEN, STC2, MAP2K1, PHLDA2, SLC38A5, RANBP1, SPP1, C5orf46, ZNF431, GYS1, TMEM91, SLC25A38, PFKFB4, EIF1B, RPS10-NUDT3, TSPY8, CFL1, ATP6V1D, MSANTD3, VMA21, DVL1, KPNA4, NEDD8, CHCHD3, POLR1G, PDIA6, ANXA2, SIPA1L1, REXO2, MIF, COX16, FTSJ1, ARG2, LOXL2, IL1B, CLEC5A, NGLY1, P4HA1, BCAS2, TMEM45A, MICA, IQCJ, ZNF652, GLI2, ITGA3, SH2D5, NOL7, SERPINB3, DDT, ADAM8, DEDD2, TRPM8, ZNF764, FOSL1, P4HA2, WDR54, EREG, PPP1R15A, ATOSA, BNIP3, EEF1E1, CMPK1, ANKRD28, SERBP1, THOC7, ZNF253, ARL4C, ELL2, ENO1, WFDC3, GOLGA6L1, TKT, AP2M1, UHRF2, IRGM, LAMTOR5, NME6, HCCS, TMEM158, STEAP1B, TUBA1C, TAF13, P4HB, CNN3, SF3B6, ENO2, HSPA1B, ANG, GAPDH, HSPA5, ERRFI1, TGFBI, ERH, STT3B, DNAJB4, ARHGEF11, MNAT1, BNIP3L, FTH1, BCL2A1, RNASEL, BAZ2B, DDIT4, SLC16A3, HSPA6, TREM1, SMYD3, GLRX2, HMGA1, INO80D, SLAMF9, VEGFA, KBTBD7, NCOA5, CD82, PSMB5, SSRP1, NTSR1, ZNF704, TAF9, SLC35E4, PLIN2, TFRC, EMC4, SLC39A14, MYH9, DARS1, STX1A, PFKP, SLC25A1, MBTD1, OSMR, GNG5, CA9, ARLN, SLC26A6, SLC9A7, DNTTIP2, BRK1, ZNF423, TDP1, ZNF518A, GBE1, YWHAE, PLAC8, GRPEL1, ACSL4, ACTG1, HK2, PGM1, PGK1, KDM4C, HSPA1A, TMSB4X, ANO10, TSPY2, ODAPH, PAICS, HIF1A, PFKFB3, POPDC3, PPP1R13L, KIFC3, BHLHE40, VDAC1, MME, ZPR1, FKBP4, TSPYL5, CLDN14, VIM, PKM, SLC2A3, EGLN1, ZNF708, PDK1, MANF, EMC1, RAN, VTI1B

Column: mmc2.xlsx-TCGA-SKCM-Unnamed_1
Genes (1409): GTPBP1, MRPS2, PSMD13, BRD4, MC1R, GNB2, PHF6, RIOK2, RNF208, GDI1, SCAMP2, EPN1, ZNF33A, DHX8, NRBP1, NFE2L1, EIF6, NIBAN2, TAOK2, MDH2, MYH9, GNA11, SWT1, TREM1, COL7A1, YWHAH, PCMTD1, GPCPD1, PPP1R37, PDK1, SREK1, IER3, ARMC7, FGFR1OP2, UBE2O, ITPRIP, CITED4, RNF40, TMEM214, RIC8A, WDR5B, KIAA2013, ZRANB2, FLII, PDE7A, C19orf47, SENP1, MTERF1, BCLAF3, CCDC14, NKTR, HERPUD2, TUSC2, SGTA, BORA, DCPS, WDR54, SPTAN1, ACTG1, MCEMP1, TBC1D25, LYPD5, SULT2B1, DPF1, XYLT2, ACADS, TMEM250, OBI1, CNDP2, CCDC122, AP3D1, SLC25A10, ZDHHC3, ALG1, SLC16A3, DAD1, RNPEPL1, SF1, NMB, ZNF350, PRDX5, ZNF628, VPS50, ORMDL2, JUNB, CEBPB, SEMA4C, CPT2, ZNF337, BAX, CLCN5, PDIK1L, SCARB1, RTN4R, OSBPL1A, CHMP6, RNF187, ZNF548, UBALD2, ZNF668, ASB7, ZNF559, AIRIM, AKT1, HNRNPL, ZNF555, AP2M1, LSM14A, UBTD1, TMEM243, ZNF480, ANXA11, NBPF12, TALDO1, PABIR3, ELL, TENT2, GRN, SNX11, C6orf62, HRAS, ZBTB35, ZNF280C, ATR, LONP1, FAM8A1, PTPN23, ZNF140, GORAB, SEC61A1, SURF4, SLC6A11, PCNX3, SLAMF9, MT3, NACC1, SURF1, G6PD, ZNF260, VSIG10L, ZNF222, S100A12, ZNF266, APEX2, ZNF782, DRAM2, TXN2, TRMT61B, CDA, ZNF184, MT1X, DCP2, ALYREF, PAK1IP1, NLRX1, CDC14A, ADCK2, INHA, HDHD5, TCERG1, MECR, FHL3, TMEM79, LGALS3BP, LLGL1, DDX41, SOCS3, HAUS3, MSL2, COX8A, CEP83, GRWD1, RC3H1, GMPPA, PLXNB2, ZNF234, APEH, SDC1, ABCB7, TSSC4, ORAI1, WFS1, PTPA, TMBIM1, PCBP1, MIOS, ATG4C, DHRS13, PRP4K, APRT, CLUH, ZNF461, ZGRF1, BTBD6, GALK1, MRPL37, GHDC, ZNF91, FHOD1, RPTOR, GRIN1, TMEM179B, ZNF546, ZNF83, RABEP2, GCN1, TRIM47, ZNF674, ZNF30, MARK2, CSPP1, TEX264, RBM48, ZNF708, PPP4R3B, OFD1, ATF5, ULK1, SLC6A8, YTHDC2, ARFGAP2, DOHH, LARS2, BCL3, HMOX2, ZNG1A, IFRD2, ZNF510, SDF4, CTDSP1, ZNF26, FKBP9, GANAB, MITD1, ZMYM6, AACS, KRABD4, GALNS, ZDHHC12, RAB20, ORC2, P4HB, OTUB1, ARF3, ZNF675, CHID1, AK4, CAPG, DNAJB1, PPP4C, KLK6, SUPT5H, ZNF701, CTSB, TRMT13, NOP10, TMED3, IFT20, MBLAC2, CDK16, ADAT2, SLC9A1, CNOT12, UPF3A, TBC1D17, HYAL2, MVD, DIMT1, RABGAP1L, DDIT4, TPP1, KLK8, STAP2, CIB1, SLC27A4, PSEN2, PEX16, AP2A1, TIA1, SPIN3, LDHA, MTERF2, ACOX3, ANKRD49, ZNF449, MYL6B, BORCS6, LASP1, SMAGP, EXT2, DNAJB5, SLC2A1, ZNF251, ITGA5, SLC2A3, LYPD3, PNKD, SUN2, PTMS, FSAF1, KDM4B, TLCD3A, FBRS, STX5, MGAT4B, SLC35A4, FRMD8, ERCC1, RNF25, SH3BGRL3, MARK4, JMJD8, PGD, PPP1R13L, DALRD3, PPP6R1, CSNK1G2, ENG, MBTD1, CHPF, S100A10, ZNF385A, UBE3B, MT2A, USPL1, ZNF627, PPP2R5B, PLCB3, UQCRC1, SLC25A22, CTSA, ARAF, TRAF7, INTS5, ZER1, C1orf122, PSMD2, MANF, MAPK7, CNN2, CCNL1, ASB6, ZBED8, ITGB3BP, VPS4A, ZNF230, HGS, MAP1S, MEPCE, CA12, SLC25A39, DHX37, ZNF226, PPP1R21, EIF4EBP1, CPTP, TAF6, TUBB4B, FBXL19, DDX39B, PLOD1, POLDIP2, COL4A2, NRSN2, SERINC2, ZNF571, ZBTB33, HADHA, FLOT2, SIRPA, MALL, NDUFB11, JUP, AGBL3, THOP1, AP1M1, PAN3, ILK, CEP192, SCAMP4, STOML1, EIF2B2, ZNF12, PRMT2IP, TEFM, MYL6, B3GAT3, TRIM38, BRCC3, ACTB, GOT2, TAB3, OSGEPL1, RABGGTA, LUC7L3, FURIN, ZNF700, MRPL10, TGFB1, HCFC1R1, CTSD, DPP3, SLC12A4, GPR4, ZNF518A, PRKACA, FOSL2, BRK1, SLC35F6, ATPAF2, CD151, ZNF146, GBE1, NCLN, TMED1, DLST, TRPV2, DDOST, BCKDHA, GEMIN4, ATN1, MRS2, PPL, DAG1, ZNF213, ZFP30, GPKOW, ZC3H8, FTSJ1, TCEANC, TAGLN2, SCAP, SLC35E4, DDX54, ZNF845, RAB40C, TPRA1, C8orf58, F12, BTBD2, UBR2, EHD1, LRFN3, PHC2, AAMP, FARSA, ZNF14, STXBP1, ZNF273, GAMT, PLCD3, GM2A, SPRR1A, RHOA, GTF3C5, UNC45A, ELOVL1, ARHGAP1, STK32C, SLC35E1, CCDC9, NUDT18, CCNJ, SELENON, LOXL2, FAM217B, TOX4, POT1, CDK9, ZNF253, C1orf52, ZBTB1, ALDOC, ZDHHC5, SLC3A2, FAM162A, GSK3A, CENPB, ALKBH5, GLB1, PPP1CA, VASP, NSFL1C, SHISA5, EFTUD2, TOM1, VIM, RNH1, SLC1A4, USP45, LGALS1, TTYH3, OS9, FMR1, ZNF451, NECTIN2, SHPK, CTSZ, ARPC2, ZFP14, ZNF567, AMBRA1, SRPRA, BCKDK, LMTK3, MED15, GPBP1, CREBZF, N4BP2L2, SH3BGRL, PLCD1, TM7SF2, SCYL1, PAPOLG, LEF1, RASSF7, ARF1, BANP, FAM131A, CTDNEP1, RRP9, CC2D1A, ATP6V0C, ZNF101, AUP1, CFL1, PTGES2, STC2, OMA1, POMGNT2, STIM1, IQCB1, ZNRD2, TUBG1, TMEM102, TMPRSS13, ABCB9, GALNT2, SF3B1, OAZ1, COASY, GAK, MON1A, USB1, ZNF75D, TEAD4, KLC2, TUBA1C, PIP5KL1, PPP2R1A, STUB1, RPAP2, DCAF17, DEDD2, GNAT1, RTL8C, PITX1, ARSI, ZNF638, UBXN6, GNG5, PLD2, RHOC, PEF1, KRIT1, ZNF41, PLEKHH3, ZSWIM4, NTMT1, SLC7A5, EEFSEC, ANAPC4, FPGS, PLEKHG5, PGGT1B, PGAM4, CNFN, UBA2, CYB561D2, PLEKHM2, ARF5, PTBP2, ZNF519, ALAS1, GEN1, FAM174C, ENOX2, VCPIP1, ICE2, IFITM10, ZYG11B, METRNL, RAB35, U2AF2, WDR89, UBN2, HDHD3, TSGA10, PTK6, TRAPPC4, GSS, CSNK1D, ZNF684, ZNF383, SENP7, RETREG2, RAB5C, BHLHE40, POLR2A, DNAJB2, MAP4, LDLR, DMWD, GPX1, SPHK1, ZNF598, CAMTA2, RBM26, TUT4, TM9SF4, KLK10, CAPN1, KATNB1, KCTD11, MRPL17, SYNGR2, PTBP1, FNBP4, ZFAND1, SLC16A13, MAPK3, ZNF587, ITPKC, PPARD, NDEL1, ATG101, EVI5L, VDAC1, MTBP, NME4, SENP3, FZR1, MYO1C, ZNF345, LRRC41, EMC1, MKNK2, ALG3, ALDOA, CBLC, ATP6V0D1, DMAC2L, DUOX1, ZBTB45, QSOX1, SNX17, ZNF121, CERCAM, TSKU, RAB1B, LRRC8A, TRAPPC8, EMD, PTRH1, BAP1, ZNF611, R3HDM4, UBL7, COMMD10, PTPN18, MPI, MAP3K6, HK1, DHRS1, PMPCB, TATDN3, PNISR, TFE3, H2AX, ZBTB37, MVP, TAF11, MVK, SPDYA, METTL18, ZNF565, WDR75, PFKFB4, ZNF507, CD2BP2, ANKRD52, DBNL, NR1D1, ZNF181, POMT1, SOST, PACS1, ZBTB14, PLEKHN1, RHOD, EMC3, ZNF81, TMEM260, ZNF766, SWI5, ATG7, PKP3, C19orf25, MTCH2, TICAM1, ATP6V0A1, CYB561A3, DLG1, THOC2, ZNF431, SNX21, ARSA, NUP188, RITA1, RMP64, TPMT, RELA, SLC10A3, TMEM39B, CEP135, SPRYD4, TIMM22, DYNC2I2, FAM89B, ABCC1, NUDT16L1, PLAUR, PHAF1, SLC35B3, IFT88, POC5, SLC35C1, CCL18, CTDP1, ZBTB7A, CEBPZ, RPN1, WDR11, RAVER1, PHF13, GUK1, GPR137, ZDHHC1, PHRF1, MIER2, ERP29, MOB3A, ARLN, TRIM33, BAD, ARRDC1, CISD3, ATP6V0E2, UBA1, FXR2, NCS1, PLA2G15, DENND2B, AKR7A2, ADRM1, PGAM1, PFKP, PDLIM2, USP5, URI1, TTC14, CPAP, WDR1, BET1, NECTIN1, BSG, COG6, TBL3, PSMD9, POLR2E, RTKN, SORBS3, UBE2Z, BCAP31, KEAP1, EIF5A, NDUFAF7, SPAG4, MGRN1, WDR24, PRELID1, CSRNP1, PKM, ECE2, ST6GALNAC4, COXFA4L2, THAP4, BABAM2, ZNF529, RETSAT, BCAR1, RAB11B, VKORC1, ENO1, ENO2, SHB, PMEL, WRAP53, AKT1S1, HELB, PTPN2, KIF3A, CLIC5, THOC1, RNF26, HILPDA, MPG, SAMD4B, GJB1, THUMPD2, MYSM1, PIGQ, DGKZ, PXN, SEMA4B, SEC16A, ATP6V0B, ZSCAN26, CDIP1, TLE3, BAG3, ERI3, CLHC1, GNAI2, FOXM1, LCE3A, RNF167, EML4, WDR43, ATP5MC3, CCDC121, SMIM12, NBDY, ERG28, CST3, SLC8B1, DNAJC2, CCDC22, ENDOG, KRT6A, ZNF100, SPINT1, CDC42EP1, NAA16, CREB1, ASNSD1, PGAP6, CCNT2, SEPTIN9, RBM12B, ATG13, PHETA1, RFX1, TAX1BP3, NDRG1, MRPL28, PFKFB3, SLPI, SCAF1, ARL4D, RIPOR1, GAPDH, ZNF493, PEX14, CNOT3, HTATSF1, SERPINB8, EIF1AX, PMPCA, MLF2, BET1L, CDKN1A, ANGPTL4, TRUB1, BCR, ZNF397, TBC1D9B, REEP4, VPS54, TMEM54, GTF3A, DHCR7, SMIM3, AKT2, OGT, ABCD1, EPHA2, MICU2, PIP5K1C, C2CD5, B3GNT8, MTIF2, LAMP1, LMAN2, PAK4, FLNB, SLC38A12, SACK1A, MSRB1, DUS2, SFXN3, DGCR2, LAMB2, PES1, MDM4, GCFC2, PDXK, TBC1D10B, ZNF791, MMP24OS, VPS18, AGRN, P4HTM, DOLK, TARBP1, HM13, SEC13, SETDB2, PUS10, AP1B1, TSR3, WDR81, KHDC4, TMEM222, FKBP8, PPIF, INTS8, SLC75A1, ARPC4, PIGT, MEN1, NFYB, TBC1D31, DYNC1H1, VAC14, CLSTN1, PGM1, ACTN1, ZNF557, PSMB5, NPRL3, RABL6, SERTAD1, GATAD2A, TRAPPC2, SMPD1, MMP14, AGTRAP, KRT16, TUFM, SNAPC2, ZFPL1, NR1H2, ACOT7, RPAP3, ANKRD10, ZFP62, PAXBP1, MTRF1, PPIB, GMPPB, ADM, NOL3, ZNF777, RAB11FIP5, IGFBP6, ERGIC1, POLB, MBD3, HMGB1, WDTC1, DUSP14, PSMD8, VPS36, CLDN4, ERO1A, MINK1, ARMC5, ZNF564, PNPT1, MAN1B1, ATXN2L, NPIPB4, TBC1D2, PLEC, PSMD3, SRSF10, VCPKMT, NAGS, TNFAIP1, BACE2, EMC10, TMEM127, BRD3OS, ZNF813, LIPT1, B4GALT2, PLIN3, NCDN, WDR36, LRP10, RHOG, ELK1, MRPL49, RPAP1, CEPT1, RPS6KA4, FBXW5, ZCCHC10, TTLL12, CAPNS1, PRPF39, UBL4A, POFUT4, ITPKA, ZNF525, SNX12, PHLDB3, ZNF180, HK2, TMEM141, ZNF138, GNA15, MYNN, ABCF3, GBF1, STIMATE, DCTN1, KDELR1, ZNF527, FAM76B, LTBR, DYNLT2, GOLGA8H, UBAC1, ATAD2B, ERICH6B, WWP1, MOGS, MEAK7, HPS6, TXLNG, TBCD, SF3A1, ZNF107, NUCB1, KCTD10, CNOT6L, SPAST, CLPP, TUBGCP2, KCTD17, DYNLL1, PLPPR2, TIMP2, MAGIX, GABARAP, ATG9A, ZNF28, ZNF283, HYOU1, APLN, STK25, DHDH, SLC11A1, CIAO2B, TIMM17B, IL1RN, ATG4D, ZNF561, COLGALT1, CLPB, BAK1, ZNF282, NOL8, ZDHHC18, STK11IP, ACTR1A, ATXN7L3, NDUFAF6, S100A16, RBM14, CARHSP1, ARHGAP39, PLP2, TAS2R4, PDE4A, ZNF680, DAPK3, BBLN, NELFB, LYRM7, KRT6B, ETAA1, SEC31B, COG3, GYS1, MRPS18A, DDA1, ZNF182, SLC39A13, ZNF136, TMUB1, ZNF224, CYSRT1, GPALPP1, RAD17, TK1, RAD23A, IMP4, RPS6KB2, ZBED8L, REV1, ZNF341, SRSF3, CHTF8, THUMPD1, WBP2, TECR, ZC3H11A, NOCT, TUBB2A, TNFRSF10B, STARD10, OR9Q1, IPO13, ARHGDIA, RHBDF2, BAIAP2, ZNF408, GIPC1, IL17RC, OTUB2, MED16, SLC67A1, DRAP1, RHBDD2, KRT17, RARA, ZNF227, EIF4G1, SH3GL1, RHCG, JPT1, MICALL1, CSTB, TNFRSF1A, BRPF1, GTF3C1, POR, UPP1, SLC61A1, PSMC3, TRADD, NAPB, MRPS11, POLR2L, AP5S1, RIN1, MUL1, SPRYD3, PRPF38B, WWP2, POC1A, SRSF11, ARGLU1, PHF23, LLGL2, FKBP10, PAQR7, RBM10, XPNPEP1, TMED9, TMEM63B, KLC3, ZNF277, RSBN1L, ST6GALNAC6, AGAP6, MOB2, ZNF780B, PC, KISS1R, AP2S1, RALGPS2, TRAPPC13, SHKBP1, PLBD2, HYAL3, DCUN1D2, TDP2, DDX59, MPHOSPH10, VEGFA, RBM39, GPI, PGAM5, XPO1, AP2A2, TADA3, PINK1, XPO4, DNM2, COG4, STARD3, UBC, SACK1G, ABHD8, SESN2, CCT7, ANKRD37, KLHL26, MTF2, LYSMD3, MTIF3, ASL, CLIC3, CIC, CEP95, ADPRS, VPS37B, SEMA3F, ZNF761, SPPL3, GTPBP10, PHF20L1, OTUD5, MIER3, ZNF780A, HPCAL1, ZBTB7B, NAPA, GSN, RAB36, TMEM143, RFT1, DMTF1, SDC3, TWF2, SBNO2, ESYT1, RNF123, GCHFR, MSH5, SLC25A11, IKZF5, TMEM115, SETD1A, FHIP1B, SLC66A2, ZNF653, HDLBP, MAP7D1, PCF11, ERAL1, PORCN, CANT1, DHX30, NR2C1, DGCR6, PFKL, P4HA2, DMTN, TPI1, YAE1, C6orf132, GLMN, PIGS, PPP1R3G, CLTB, MAFF, KIF1C, RWDD3, KLF16, ACP2, PSMB6, STRBP, ATP6AP1, BNIP3, GMEB2, LIMK1, GET3, ZNF195, ZFX, ZNRF1, FTL, ERBB2, TNIP1, NVL, NUBP2, ZDHHC17, MRTFA, NUP214, PML, ECE1, DEK, DEAF1, FOSL1, TRMT10B, MLST8, BSCL2, RBM15B, DTX2, PGK1, CARM1, MAP4K2, MPDU1, NUDT22, KLHL18, TSPAN4, THAP9, NSMCE4A, GAA, AGAP4, IP6K1, PDLIM7, NBN, PFN1, PRAF2, SMPD4, PPARGC1B, CMIP, SH3BP1, IDH3G, LIAS, SBSN, ETHE1, GABPA, PNRC2, PTPN4, PHLDA2, TMEM184B, NOC4L, ZNF566, CHPF2, PRDX2, CLIC1, PRICKLE3, PPP1R14B, GTF2F1, FUT1, PIEZO1, USP11, ZNF84, MGAT4A, RAB3A, FIBP, NCKIPSD, COPG1, OSBPL5, TOLLIP, P4HA1, CCDC71, PLEKHM1, SCYL3, MSL3, ARMCX5, EIPR1, TUBB6, AGO4, ZNF765, COQ8B, MAPKAPK3, PUM2, PPWD1, SP2, SRCAP, CUL4B, ALG13, RRAS, PLK3, DMAC2, TRIM16, MTFP1, SUPT6H, CHMP1A, SPRR1B, CCDC86, TMEM134, GAS2L1, CHCHD5, CCDC66, ACTN4, ZBTB4, PIN1, CALR, DOCK6, CD81, UBE2M, TRAF5, TGM1, PNPLA2, PPP1R9B, MIA2, ZNF440, VPS37C, TERF1, C11orf68, NDUFA5
